Paper: PMC11731883 (part 1 of 3)
Source: Rummagene, which extracts columns of genes from supplementary tables. Genes are given as human symbols even where the study used another organism, and not in the table's order.

Column: mmc3.xlsx-Mus_BmDM-Unnamed_1
Genes (1657): ABCA1 ABCC1 ABCC4 ABCC5 ABI1 ABR ABTB2 ACAA1 ACADSB ACBD3 ACOT7 ACOT9 ACP2 ACP5 ACSL1 ACSL4 ACSL5 ACSS2 ACVR1B ACVR2A ACY1 ADAM17 ADAM19 ADAMTS4 ADAMTS6 ADAMTS7 ADAR ADHFE1 ADM ADORA2A ADORA2B ADPRH AFF1 AFF4 AFTPH AGFG1 AGPAT3 AGPAT4 AGRN AGTPBP1 AGTRAP AHCTF1 AHR AHRR AIM2 AK4 AKAP6 AKIRIN2 AKNA ALAS1 ALDH1B1 ALDH6A1 ALG11 ALG12 ALG9 ALOX12 ALPK1 AMIGO3 AMMECR1L AMPD3 ANKRD33B ANKRD44 ANP32A ANPEP ANTXR1 ANXA3 ANXA6 AOAH AP2B1 AP3B1 AP4B1 APBA1 APBB3 APH1B APOL1 APOL2 APOOL APPL1 AQP9 ARAP1 ARCN1 ARF4 ARFGAP3 ARG2 ARHGAP1 ARHGAP26 ARHGAP31 ARHGAP4 ARHGEF12 ARHGEF2 ARHGEF3 ARID1A ARID3A ARID3B ARID4A ARID5A ARID5B ARIH2 ARL13B ARL5B ARL5C ARL8A ARLN ARMC5 ARMC7 ARNT ARRB2 ARRDC4 ART3 ASAP1 ASB1 ASB2 ASCC3 ASS1 ATAD2B ATF4 ATF6B ATG4A ATG9A ATP10A ATP2A2 ATP2B4 ATP2C1 ATP6V0C ATP6V0D1 ATP6V1E1 ATP7A ATRIP ATRNL1 ATXN2L ATXN7 AVPR2 AZI2 B3GAT2 B3GNT2 B9D2 BATF BATF2 BAZ1A BAZ2A BCAM BCAT2 BCL10 BCL2A1 BCL2L2 BCL2L2-PABPN1 BCL3 BCOR BEST1 BET1L BFAR BIRC2 BIRC3 BLNK BLVRB BLZF1 BMP1 BMP2K BOC BRAF BRD2 BRD4 BRPF1 BSDC1 BTAF1 BTBD7 BTBD9 BTG1 BTG2 C1R C1RL C1orf162 C2 C21orf91 C3 C5orf58 C8orf44-SGK3 C8orf76 C9orf43 CA13 CA2 CABLES2 CACNB1 CACNB3 CALR CAMTA2 CARHSP1 CASC3 CASK CASP1 CASP4 CASP5 CASP8 CASZ1 CBL CCDC122 CCDC125 CCDC134 CCDC47 CCDC50 CCDC62 CCDC86 CCDC88B CCL13 CCL15 CCL18 CCL2 CCL22 CCL23 CCL3 CCL3L1 CCL3L3 CCL4 CCL4L1 CCL4L2 CCL5 CCL7 CCNG2 CCNL1 CCR1 CCR7 CCR9 CCRL2 CD14 CD164 CD200 CD247 CD274 CD2BP2 CD300E CD302 CD33 CD40 CD44 CD47 CD48 CD55 CD69 CD80 CD82 CD83 CD86 CDC40 CDC42BPA CDC42BPG CDC42EP2 CDHR4 CDK12 CDK2AP2 CDKN1A CDKN2B CDR2 CDYL2 CEACAM19 CEBPB CELF1 CEP350 CEPT1 CERKL CFB CFLAR CGGBP1 CH25H CHAC1 CHD1 CHD2 CHIC2 CHMP4B CHPF2 CHST1 CIITA CISH CKAP2L CLCN6 CLCN7 CLDN12 CLDN25 CLEC12A CLEC2D CLEC4A CLEC4D CLEC4E CLEC5A CLEC6A CLIC4 CLIC5 CLINT1 CLK3 CLN5 CLOCK CMKLR1 CMPK2 CNN2 CNTNAP1 COG3 COL11A2 COL18A1 COL27A1 COL4A2 COPA COPE COQ10B COX17 COXFA4L3 CP CPD CPEB4 CPT1B CREB3L2 CREB5 CREBBP CREBL2 CRELD2 CREM CRK CRLF3 CRTC2 CRY1 CRY2 CRYBG3 CSF1 CSF2RB CSF3R CSNK2A2 CSRNP1 CTH CTNND1 CTSC CTSZ CTU1 CUL1 CX3CL1 CXCL1 CXCL10 CXCL11 CXCL16 CXCL2 CXCL3 CXCL9 CYBB CYFIP1 CYFIP2 CYLD CYP1B1 CYP4V2 CYTH2 DAAM1 DAAM2 DACH1 DAXX DBNL DBT DCAF10 DCAF13 DCBLD2 DCP1A DCTN4 DCUN1D3 DDB2 DDHD1 DDIT3 DDIT4 DDT DDTL DDX19B DDX24 DDX60 DEF6 DENND1A DENND4A DENR DERL1 DERL2 DERL3 DGKH DHRS11 DHX38 DHX40 DHX58 DLGAP4 DMTF1 DMXL2 DNAJB11 DNAJB5 DNAJB6 DNAJB9 DNAJC10 DNAJC13 DNAJC21 DNAJC3 DNM1L DNMT3L DOCK10 DOCK4 DPF2 DPP9 DPYSL2 DRAM1 DSE DST DTNB DTWD1 DTX2 DTX3L DUSP16 DUSP2 DUSP8 DYNC1H1 DYNC1LI1 DYRK2 EAF1 EBI3 ECE1 EDA2R EDEM1 EDNRB EEA1 EGFR EHD1 EIF1 EIF1AX EIF2AK2 EIF2S2 EIF4G2 EIF6 ELF4 ELK1 EML2 EML4 EML6 ENOX2 ENPP4 EPSTI1 ERRFI1 ESRRA ETS1 ETS2 ETV6 EVI5 EXOC2 EXT1 EZR F10 F3 F7 FABP3 FAM114A1 FAM13B FAM20C FAM43A FAM53C FAS FBLN5 FBRS FBXL3 FBXL5 FBXO11 FBXO22 FBXO30 FBXO38 FBXW11 FCGR2A FCGR2B FCGR2C FCHO1 FCRLB FERMT3 FGD3 FGL2 FGR FHL3 FICD FILIP1L FKBP15 FKBPL FLNB FLOT1 FLRT3 FMNL2 FN1 FNBP1L FNDC3A FNDC3B FNDC7 FOSL2 FOXN2 FOXN3 FOXP4 FPR1 FPR2 FRMD6 FSCN1 FTH1 FYCO1 FYRD1 FZD1 GAB1 GAB2 GABPB1 GADD45A GADD45B GALNT3 GAPVD1 GAS7 GBE1 GBGT1 GBP1 GBP2 GBP4 GBP5 GBP6 GBP7 GCA GCH1 GCLM GCNT2 GDA GDAP2 GDF15 GDPD1 GEM GFPT1 GGCT GGNBP2 GJA1 GLP2R GMFG GNA13 GNG12 GNPNAT1 GOLGA3 GOLGB1 GORASP2 GOSR1 GPC1 GPCPD1 GPD2 GPHN GPR132 GPR141 GPR18 GPR68 GPR84 GPR85 GRAMD1A GRHL1 GRIPAP1 GSDMD GSK3B GSR GSTA3 GSTA5 GSTM1 GSTM5 GSTT1 GSTT2 GSTT2B GTF2A1 GTF2B GTPBP2 GTPBP4 HBEGF HBP1 HBS1L HCFC2 HCK HCLS1 HDC HDLBP HEATR6 HECA HECTD1 HEG1 HERC4 HERC6 HERPUD1 HGS HIF1A HINFP HIP1R HIVEP1 HIVEP2 HIVEP3 HK2 HLA-A HLA-B HLA-C HLA-DQA1 HLA-DQA2 HLA-DQB1 HLA-DQB2 HLA-DRB1 HLA-DRB3 HLA-DRB4 HLA-DRB5 HLA-E HLA-F HLA-G HLX HMGCR HMOX1 HOMER1 HOOK3 HP HPN HPR HS3ST3B1 HSD17B12 HSP90B1 HSPA13 HSPA5 HSPBAP1 HTRA1 HUNK HVCN1 HYOU1 IAH1 IBTK ICAM1 ICOSLG ID2 IER3 IER5 IFI16 IFI35 IFI44 IFIH1 IFIT1 IFIT1B IFIT2 IFIT3 IFNAR1 IFNAR2 IFNGR2 IFRD1 IFT57 IGF2BP2 IGFBP7 IGSF6 IGSF9 IKBKB IKBKE IKBKG IKZF1 IL10RA IL12B IL12RB1 IL13RA1 IL15 IL15RA IL17RA IL17RD IL18 IL18BP IL1A IL1B IL1R1 IL1RN IL20RB IL21R IL27 IL2RG IL36R IL4I1 IL4R IL6 IMPACT INHBA INO80 INPP5B INSIG1 INSL6 INTS12 IPMK IPO13 IQGAP2 IRAK2 IRAK3 IRF1 IRF4 IRF7 IRF9 IRGM IRGQ ISG15 ISG20 ITGA1 ITGA4 ITGA5 ITGA9 ITGAL ITGAX ITPKB ITPKC ITPRIP ITPRIPL2 ITSN1 JAG1 JAK1 JAK2 JARID2 JAZF1 JDP2 JUNB JUND KANSL1L KANSL2 KAT2B KBTBD2 KCNA3 KCTD6 KCTD9 KDM2A KDM4A KDM5B KDM5C KDM6B KIDINS220 KIF3B KIF3C KLF3 KLF6 KLF7 KLHDC10 KLHL11 KPNA4 KRCC1 KREMEN1 KRIT1 KSR1 KTN1 LAD1 LANCL2 LANCL3 LARP1 LARP4B LCN2 LCOR LCP1 LCP2 LDLR LGALS3BP LGALS8 LGALS9 LGALS9B LGALS9C LIF LIMS1 LIPE LIPG LITAF LMO4 LOX LPAR1 LPCAT2 LPP LRCH1 LRCH3 LRP10 LRRC25 LRRC49 LRRC59 LRRC63 LRRC8A LRRC8C LRRC8D LST1 LY75 LY75-CD302 LY9 LYN LYRM1 LZTFL1 M6PR MAFF MAFG MAGED2 MAGOHB MALT1 MAML2 MANF MAP3K5 MAP3K6 MAP3K8 MAP4K4 MAPK14 MAPK1IP1L MAPK6 MAPKAPK2 MAPKAPK3 MAPKBP1 MARCKS MARCKSL1 MARCO MARK2 MAST4 MCF2L MCOLN2 MCTP1 MDFIC ME1 MECP2 MECR MED10 MEFV MET METTL3 METTL6 MEX3C MFAP3L MGAT4A MICALL2 MIER3 MITD1 MITF MKKS MKNK1 MLKL MLLT11 MLLT6 MLX MLXIP MMADHC MMP13 MMP14 MMP2 MMP25 MMP28 MMP8 MMP9 MNDA MOB3B MOB3C MOCS1 MON1B MORF4L2 MOV10 MRAS MRPL45 MS4A6A MS4A6E MS4A7 MSANTD3-TMEFF1 MSL2 MSN MSR1 MTDH MTERF1 MTHFD2 MTHFR MTHFS MTM1 MTMR14 MTMR3 MTMR4 MTMR7 MTPN MVD MVP MX1 MX2 MXD1 MYADM MYD88 MYH9 MYO10 MYO1B MYO1C MYO1D N4BP1 NAA25 NAB1 NADK NAIP NAMPT NAPEPLD NBAS NCF1 NCF2 NCF4 NCK1 NCOA5 NCOA6 NCOA7 NDEL1 NDRG1 NEDD9 NFAT5 NFE2L1 NFE2L2 NFIL3 NFKB1 NFKB2 NFKBIA NFKBIB NFKBIE NFKBIL1 NFKBIZ NFXL1 NGLY1 NINJ1 NKTR NLRC4 NLRC5 NLRP3 NME6 NMI NOD1 NOD2 NOS2 NOTCH1 NOTCH2 NPEPPS NPLOC4 NR1H3 NR3C1 NR4A3 NRBP1 NRP2 NT5C3A NTNG2 NUCB2 NUFIP1 NUP88 NUP98 NUPR1 NUS1 OAF OAS1 OAS2 OASL OFD1 OGFR OLR1 OPA3 OPTN ORAI1 ORAI2 OSBP OSBPL2 OSBPL3 OSGIN2 OSM OTUD5 P2RX5 P2RY13 P2RY2 PAFAH1B1 PAFAH2 PAG1 PALLD PARP10 PARP11 PARP12 PARP14 PARP16 PARP4 PARP8 PARP9 PBXIP1 PC PCDHAC1 PCF11 PCGF3 PDE4B PDE4DIP PDE5A PDGFRB PDIA4 PDIA6 PDPK1 PDPN PDZD8 PEA15 PELI1 PELI3 PENK PF4 PF4V1 PFKFB3 PGAP2 PGD PGF PGS1 PHF11 PHF8 PHLDA1 PHLDB1 PHYHD1 PI4K2B PICALM PID1 PIGA PIGF PIGV PIK3AP1 PIK3C2A PIK3CA PIK3CG PIK3R5 PIK3R6 PILRA PILRB PIM1 PIM2 PIM3 PIP5K1A PITPNM1 PIWIL2 PJA2 PKD1L3 PKD2L2 PLA2G4A PLA2G7 PLAA PLAGL2 PLAUR PLCB3 PLCB4 PLCD1 PLCXD2 PLD2 PLEK PLEKHA8 PLEKHG1 PLEKHG2 PLEKHM3 PLK3 PLXDC2 PML PNP PNPLA8 PNRC1 POFUT1 POGZ POLR3D POT1 POU2F2 PPARD PPBP PPFIA3 PPFIBP2 PPIG PPM1H PPM1K PPM1N PPP1R12A PPP1R12B PPP1R15A PPP1R15B PPP1R9A PPP2R5B PPP3CC PPP4R2 PPT2 PRDM1 PRDM2 PRDX1 PRDX5 PREB PREX1 PRKAR2B PRKCB PRKCD PRKX PROCR PRPF38B PRR13 PRR14 PRR22 PRR5L PRRC1 PRRC2A PSD PSD4 PSEN1 PSMA5 PSMA6 PSMB10 PSMB9 PSMD10 PSMD11 PSMD3 PSME2 PSTPIP2 PTAFR PTGER2 PTGES PTGIR PTGS2 PTPN1 PTPN12 PTPN2 PTPN23 PTPRC PTPRE PTPRJ PTPRN PTPRU PVR PXN PYHIN1 QTMAN RAB10 RAB11FIP1 RAB12 RAB20 RAB32 RAB33A RAB33B RAB5A RAB6A RABEP1 RABGEF1 RABL3 RAC2 RAC3 RAF1 RALGAPA2 RALGDS RANBP2 RAP1GAP2 RAP1GDS1 RAP2B RAPGEF1 RAPGEF2 RARA RASA4 RASA4B RASGEF1B RASGRF1 RASGRP1 RASSF4 RB1CC1 RBBP8 RBFOX2 RBM18 RBM27 RBM39 RBPJ RBPMS RCL1 RCSD1 RDH11 REL RELA RELB REPS1 REST REXO1 RFFL RFTN1 RGL1 RGPD1 RGPD2 RGPD3 RGPD4 RGPD5 RGPD6 RGPD8 RGS9 RHBDD1 RHBDF2 RHOBTB1 RHOG RHOQ RHOU RICTOR RILPL2 RIMS3 RIOK3 RIPK2 RLIM RNASET2 RND1 RNF114 RNF14 RNF145 RNF170 RNF180 RNF185 RNF19A RNF19B RNF213 RNF24 RNF31 RNF6 RNF8 ROBO2 RPS6KC1 RRAS RRBP1 RRM2B RSAD2 RSPRY1 RSRC2 RTN1 RTN2 RTP4 RUSC2 SACK1C SAMD4B SAMD8 SAMD9L SAMHD1 SAMSN1 SAP30 SASH1 SAT1 SAV1 SBNO1 SBNO2 SCAMP1 SCARF1 SCFD1 SCYL2 SDAD1 SDC4 SDF2L1 SEC14L1 SEC16A SEC22B SEC23A SEC23B SEC23IP SEC24A SEC24B SEC24C SEC24D SEC61A1 SECISBP2L SEL1L SEMA4A SEMA4C SEMA6D SENP6 SEPHS2 SERINC2 SERP1 SERPINA3 SERPINB2 SERPINB8 SERPINE2 SERTAD2 SESN2 SETD1B SETD5 SF1 SGK3 SGMS1 SGMS2 SH2B2 SH3BP4 SH3BP5 SH3GLB1 SH3KBP1 SH3PXD2B SH3TC1 SHC1 SHISA3 SHOC2 SHROOM4 SIAH2 SIGLEC12 SIGLEC6 SIGLEC7 SIGLEC8 SIGLEC9 SIK3 SIN3B SIPA1L1 SIRPA SIRT6 SKIL SLA SLAMF6 SLAMF7 SLAMF8 SLAMF9 SLC11A1 SLC11A2 SLC12A6 SLC13A3 SLC15A3 SLC16A10 SLC1A4 SLC20A1 SLC23A2 SLC24A5 SLC25A10 SLC25A33 SLC25A37 SLC25A44 SLC26A2 SLC28A2 SLC2A1 SLC2A6 SLC30A7 SLC31A1 SLC31A2 SLC35B1 SLC38A6 SLC38A7 SLC39A1 SLC39A13 SLC39A14 SLC39A4 SLC39A7 SLC3A2 SLC48A1 SLC6A12 SLC6A4 SLC7A1 SLC7A11 SLC7A2 SLC7A5 SLC7A7 SLC7A8 SLC9D1 SLCO3A1 SLFN11 SLFN12 SLFN12L SLFN13 SLFN5 SLMAP SLPI SLTM SMAD2 SMAP1 SMCR8 SMG7 SMOX SMPDL3B SMURF1 SMURF2 SNAP23 SNF8 SNTB1 SNX10 SNX18 SNX20 SOCS1 SOCS2 SOCS3 SOD2 SORBS3 SOS2 SP100 SP110 SP140 SP140L SPATA13 SPATA2 SPATS2 SPCS2 SPCS3 SPECC1L SPEN SPHK2 SPIC SPINT2 SPN SPSB4 SPTLC2 SPTY2D1 SQSTM1 SRA1 SRC SRGAP2 SRGAP2B SRGAP2C SRGN SRP19 SRXN1 SSH3 ST18 ST3GAL1 ST3GAL3 ST3GAL4 ST3GAL6 ST7 STAP1 STARD5 STAT1 STAT2 STAT3 STAT5A STAU1 STIM2 STK10 STK17B STK38L STK40 STOML1 STX11 STX5 STX6 SULT6B1 SURF4 SUSD2 SYK SYNE2 SYNJ1 SYT7 SYVN1 TAB2 TADA2B TAF15 TAF1B TAF7 TAGAP TANK TAOK1 TAP1 TAP2 TAPBP TAPBPL TAPT1 TARM1 TAS1R3 TAX1BP1 TBC1D10B TBC1D13 TBC1D23 TBC1D2B TBC1D9 TBC1D9B TBCB TBCEL TBK1 TBPL1 TCF25 TCP11L1 TCTN1 TDG TDRD7 TES TET2 TFE3 TFEC TGFBI TGIF1 THBS1 THEM4 TICAM1 TICAM2 TIFA TIPARP TIRAP TLE3 TLK2 TLR1 TLR2 TLR6 TLR7 TM2D1 TM9SF4 TMBIM4 TMBIM6 TMC3 TMCC1 TMCC3 TMCO6 TMEFF1 TMEM123 TMEM132A TMEM170B TMEM171 TMEM176A TMEM176B TMEM178A TMEM202 TMEM229B TMEM38B TMEM39A TMEM50B TMEM63A TMEM67 TMEM87B TMTC2 TNC TNF TNFAIP2 TNFAIP3 TNFAIP8 TNFRSF10A TNFRSF10B TNFRSF10C TNFRSF10D TNFRSF14 TNFRSF1B TNFRSF8 TNFSF10 TNFSF15 TNFSF4 TNFSF9 TNIP1 TOLLIP TOP1 TOR1AIP1 TOR1AIP2 TOR3A TOX4 TPM4 TRABD TRAF1 TRAF2 TRAF3IP2 TRAF6 TRAFD1 TRAK2 TREM1 TREML4 TREX1 TRIB1 TRIB3 TRIM13 TRIM21 TRIM26 TRIM3 TRIM36 TRIM5 TRIM56 TRIM6 TRIOBP TRPC4AP TRPM2 TRPM4 TRPS1 TSC22D2 TSHZ1 TSKU TSPAN3 TSPYL2 TSTD2 TTC19 TTC39B TTC39C TTPAL TUBA1A TXLNB TXNDC11 TXNDC9 TXNRD1 TYK2 UBA1 UBA5 UBA7 UBAP1 UBB UBE2E2 UBE2F UBE2J1 UBE2L6 UBE2Z UBE4A UBLCP1 UBP1 UBR4 UBXN8 UGCG UNC5B UPP1 USO1 USP12 USP16 USP18 USP25 USP32 USP40 USP47 USP53 VASP VAV1 VCAM1 VCAN VCL VCP VEGFC VLDLR VMP1 VPS37C VPS54 VTA1 VTI1A WAC WASF2 WDFY2 WDFY3 WDR37 WFS1 WHAMM WNT6 WSB1 WTAP XAF1 XBP1 XKR8 XYLT2 YPEL2 YRDC ZBED6 ZBP1 ZBTB5 ZBTB7A ZBTB7B ZC3H11A ZC3H11B ZC3H12A ZC3H12C ZC3H7A ZC3HAV1 ZCCHC2 ZCWPW1 ZDHHC12 ZDHHC18 ZDHHC5 ZDHHC6 ZEB1 ZEB2 ZFAND3 ZFAND5 ZFP36 ZFYVE16 ZHX1 ZHX1-C8orf76 ZHX2 ZMYND15 ZNF175 ZNF189 ZNF25 ZNF263 ZNF274 ZNF300 ZNF407 ZNF408 ZNF429 ZNF436 ZNF513 ZNF557 ZNF558 ZNF597 ZNF598 ZNF609 ZNF703 ZNF705A ZNF76 ZNF800 ZNF821 ZNF827 ZNFX1 ZNRF1 ZSCAN29 ZSWIM4 ZWINT ZYX

Column: mmc3.xlsx-Mus_Neurons-Unnamed_1
Genes (2381): AAAS AASDH AATF ABCA4 ABCC1 ABCC10 ABCC4 ABCF2 ABCF2-H2BK1 ABHD17C ABLIM3 ABRAXAS1 ABRAXAS2 ABT1 ACAD10 ACAD8 ACBD3 ACBD6 ACIN1 ACOT2 ACOT8 ACOX2 ACP6 ACTL6A ADAMTS14 ADAMTS18 ADAMTS2 ADAMTSL3 ADAT1 ADGRA2 ADNP2 ADPGK ADPRM ADRA1A ADRB3 ADSL ADTRP AEBP1 AEN AFAP1L1 AFAP1L2 AFF1 AGAP1 AGAP5 AGAP9 AGBL2 AGPAT2 AHI1 AIG1 AIMP1 AK6 AK8 AKAP3 AKAP8L AKIP1 AKIRIN2 AKNA AKR1B10 AKR1B15 AKTIP ALAD ALDH18A1 ALDH1L2 ALDH3A2 ALDH6A1 ALDH9A1 ALDOA ALG12 ALG2 ALG3 ALG5 ALKBH1 ALKBH2 ALKBH3 ALKBH5 ALKBH6 ALS2CL ALYREF AMACR AMFR AMIGO3 AMOTL1 AMOTL2 AMPD2 AMPD3 AMZ2 ANGPTL6 ANK1 ANKHD1 ANKHD1-EIF4EBP3 ANKLE2 ANKRA2 ANKRD27 ANKRD42 ANKS3 ANKS6 ANKZF1 ANO10 ANP32B ANXA3 ANXA7 AOC2 AP1G2 AP3B1 AP4M1 APAF1 APIP APLF APMAP APOBR APOL1 APOL2 APOL3 APOL4 APP APTX AQP9 ARAP3 ARCN1 ARF6 ARFGAP3 ARFIP2 ARFRP1 ARHGAP17 ARHGAP23 ARHGAP4 ARHGEF1 ARHGEF11 ARHGEF18 ARHGEF2 ARHGEF28 ARHGEF33 ARID5A ARIH2 ARL1 ARL10 ARL14EP ARL4A ARMC7 ARMCX2 ARMCX6 ARPC1B ARPC5L ARR3 ARRDC4 ASB5 ASB7 ASCC2 ASNS ASTE1 ATF3 ATF4 ATF5 ATF6 ATG12 ATG13 ATG14 ATG2B ATIC ATMIN ATP13A1 ATP2A2 ATP2A3 ATP5MF-PTCD1 ATP6V1G1 ATPAF2 ATXN1L ATXN2L AUP1 AVIL AXIN1 B3GALNT2 BAG3 BAZ1B BBC3 BBS4 BBS5 BCAS2 BCAT1 BCAT2 BCCIP BCL6 BCL7C BEAN1 BECN1 BEND7 BET1 BET1L BFAR BID BIRC2 BLM BLOC1S2 BLVRB BLZF1 BMS1 BNIP2 BORCS8-MEF2B BRD1 BRD3OS BRDT BRF2 BRPF1 BRPF3 BSCL2 BST2 BTBD10 BTBD19 BTF3 BTG1 BTG3 C10orf88 C11orf24 C14orf119 C17orf58 C18orf21 C19orf12 C19orf47 C19orf85 C1QBP C1QTNF1 C1S C1orf115 C1orf159 C1orf174 C1orf50 C20orf96 C2CD5 C2orf42 C4orf50 C5orf22 C5orf34 C6orf118 C7orf25 CA6 CABP1 CACNG3 CACTIN CAD CALCOCO1 CALR CALU CAMSAP1 CANX CAPN2 CARHSP1 CARNMT1 CASC3 CASKIN2 CASP2 CASP3 CASP4 CASP5 CAT CATSPER2 CAVIN2 CAVIN3 CBLB CBX2 CBX4 CBX7 CCDC107 CCDC116 CCDC117 CCDC120 CCDC127 CCDC134 CCDC137 CCDC149 CCDC166 CCDC174 CCDC28A CCDC30 CCDC43 CCDC47 CCDC51 CCDC57 CCDC59 CCDC6 CCDC86 CCDC92B CCHCR1 CCL25 CCL5 CCNO CCSER1 CCT4 CD200 CD274 CD276 CD2BP2 CD40 CD74 CD80 CD82 CDC123 CDC23 CDC25A CDC26 CDH24 CDK11A CDK11B CDK13 CDK20 CDK5RAP1 CDK5RAP3 CDK7 CDKN1A CDKN1B CDKN2AIP CDKN2B CDNF CDR2 CDSN CDT1 CDYL CEBPA CEBPB CEBPG CENPO CEP104 CEP44 CEP63 CEP76 CEP85 CERS2 CERS5 CERS6 CFAP157 CFAP57 CFLAR CFP CHAC1 CHCHD10 CHCHD3 CHCHD7 CHD2 CHEK2 CHIC2 CHID1 CHKA CHRAC1 CHRNA5 CHTF8 CHURC1-FNTB CIART CIRSR CITED2 CIZ1 CKAP4 CKS1B CLCC1 CLCN7 CLDN12 CLDN23 CLIC1 CLIC4 CLINT1 CLN5 CLN6 CLN8 CLPB CLPTM1L CLPX CMSS1 CMTM3 CNIH1 CNIH4 CNNM2 CNOT10 CNOT9 CNPPD1 CNPY2 CNPY3 CNTROB COBLL1 COG3 COG6 COG8 COL11A2 COL5A1 COMMD3 COP1 COPA COPB1 COPB2 COPE COPG1 COPZ1 COQ8A COX17 COX18 COX6A2 CPEB1 CPOX CPSF4 CPTP CR1 CR1L CRCP CREB3L1 CREB3L2 CREBL2 CREG1 CRELD1 CRELD2 CRLS1 CRTC2 CRY1 CRY2 CSF1 CSTB CSTF1 CSTF3 CTAGE1 CTAGE6 CTAGE8 CTBP2 CTH CTNS CTRL CTSC CTSL CTSV CUL4A CUL7 CWC15 CWC27 CWF19L1 CWF19L2 CXCL1 CXCL10 CXCL2 CXCL3 CYB5R1 CYP20A1 CYP4F3 D2HGDH DAND5 DAPP1 DARS2 DAXX DBP DBR1 DCAF1 DCAF10 DCAF12 DCAF5 DCHS1 DCLRE1A DCP1B DCPS DCST2 DCTN4 DCUN1D3 DDB2 DDI2 DDIT3 DDIT4 DDOST DDR2 DDRGK1 DDX17 DDX18 DDX19A DDX19B DDX20 DDX21 DDX27 DDX31 DDX41 DDX42 DDX50 DDX55 DECR2 DEGS1 DENND2C DENND2D DERL1 DERL2 DERL3 DERPC DESI1 DET1 DGAT1 DHDDS DHRS11 DHRS7 DHRS7B DHX40 DIS3 DLEU7 DLG1 DLX6 DNAJA3 DNAJA4 DNAJB11 DNAJB9 DNAJC1 DNAJC10 DNAJC16 DNAJC25 DNAJC25-GNG10 DNAJC28 DNAJC3 DNHD1 DNM2 DOLPP1 DPAGT1 DPF2 DPH2 DPH5 DPH7 DROSHA DSE DSTYK DTD2 DTWD1 DTX3 DUS1L DUS2 DUS3L DUS4L DUSP11 DUSP23 DUSP26 DVL2 DXO DYM DYNC1LI1 DYRK1A E4F1 EAPP EARS2 EBNA1BP2 ECHS1 EDA2R EDC3 EDEM1 EDEM2 EEF1A1 EEF1AKMT4 EEF2K EFCAB6 EFL1 EFNA1 EGF EIF1 EIF1AD EIF1AX EIF2AK3 EIF2B3 EIF2S2 EIF2S3 EIF2S3B EIF3C EIF3CL EIF3D EIF3F EIF3G EIF4B EIF4EBP1 EIF4ENIF1 EIF6 ELF1 ELF2 ELMOD2 ELOA ELOA2 ELOVL1 ELOVL4 ELOVL7 ELP3 EMB EMC3 EMC7 EMILIN1 EMP2 ENDOV ENGASE ENTPD5 EPB41 EPB41L4A EPC1 EPCAM EPHA2 EPS8 ERAL1 ERCC5 ERLEC1 ERLIN1 ERN1 ERP29 ERP44 ERRFI1 ESD ESYT1 ESYT2 ETS2 ETV3 EXO5 EXOC2 EXOC3L1 EXOG EXOSC1 EXOSC5 EXPH5 EXTL1 EZH1 FADS3 FAF1 FAF2 FAIM FAIM2 FAM107B FAM114A1 FAM114A2 FAM13B FAM167A FAM174B FAM194C FAM219B FAM220A FAM221A FAM43A FAM50A FAM53A FANCE FANCL FARP2 FARSB FASTK FASTKD4 FBLN7 FBXL12 FBXL20 FBXL4 FBXL7 FBXO10 FBXO28 FBXO38 FBXO4 FBXO42 FBXO45 FBXO46 FBXO47 FBXO8 FBXW4 FCER2 FCHSD1 FERRY3 FGF21 FGF9 FGFR1OP2 FIBIN FICD FITM2 FIZ1 FKBP11 FKBP14 FKBP15 FKBP1B FKBP2 FLCN FLII FLVCR2 FNDC3B FNTA FNTB FOSL1 FOXJ2 FOXJ3 FOXO3 FOXO3B FOXRED1 FOXRED2 FPGS FRG1 FRG2 FRG2B FRG2C FRMD4B FRMPD3 FRS2 FSAF1 FTSJ3 FUBP3 FYN FYRD1 FZD4 G0S2 G6PC3 GAB2 GABRR2 GADD45A GAK GALNT3 GANAB GAS2 GATAD2A GATC GBF1 GCC1 GCH1 GCLC GCLM GCNT2 GDAP2 GDF15 GDPD1 GEMIN2 GEMIN5 GEMIN6 GFER GFPT1 GHITM GID4 GJC2 GK5 GLCE GLE1 GLIPR2 GLS2 GLT1D1 GMDS GMPPA GMPPB GNA12 GNA13 GNB1L GNE GNG5 GNL2 GNL3 GNPTG GNS GOLGA2 GOLGA3 GOLGA4 GOLGA5 GOLPH3L GOLT1B GOPC GORASP2 GOSR2 GPANK1 GPAT3 GPAT4 GPATCH2 GPATCH2L GPHRA GPHRB GPN2 GPN3 GPR108 GPR137B GPR157 GPR161 GPR173 GPR180 GPR19 GPR27 GPR35 GPR45 GPR75 GPR85 GPS2 GPT GPT2 GPX7 GRB10 GRPEL2 GSG1L GSTA3 GSTA5 GSTCD GSTO1 GSTZ1 GTF2B GTF2E1 GTF2H1 GTF2H2 GTF2H2C GTF2H2C_2 GTF3C4 GTPBP2 GTPBP8 GTSE1 GYS1 GZF1 GZMM H1-0 H3-3A H3-3B HACE1 HAPLN4 HARBI1 HAUS2 HAX1 HBP1 HBS1L HCFC2 HCN4 HDAC4 HDAC8 HDDC2 HDIP1 HDLBP HEATR5A HECA HEMK1 HERPUD1 HERPUD2 HEY2 HFE HGH1 HHIPL1 HIBCH HID1 HIF1AN HIKESHI HINFP HJURP HK2 HLA-G HM13 HMBOX1 HMCN2 HMG20A HMG20B HMGA1 HMGA2 HMGN2 HMOX1 HNRNPF HNRNPH3 HOOK2 HP1BP3 HPS4 HPS5 HRK HS3ST3B1 HSCB HSF1 HSP90B1 HSPA13 HSPA14 HSPA5 HSPA9 HSPBAP1 HYAL1 HYI HYKK HYOU1 IAH1 ICA1 ICE1 IDH2 IER2 IER3 IFI16 IFNAR1 IFNAR2 IFRD1 IFRD2 IFT172 IFT20 IGBP1 IGBP1C IGF2R IGHMBP2 IK IL17RA IL3RA IL6R IL6ST IMP3 IMP4 IMPDH1 INAFM1 ING1 ING2 ING3 INO80 INPP4B INPP5B INPP5K INSIG2 INSR INTS12 INTS13 INTS5 INVS IPMK IPO5 IQCK IRAK1 IRAK1BP1 IRF2BP2 IRF2BPL IRX3 ISOC2 ITGA3 ITGA5 ITGB1BP1 ITPRIPL2 JADE1 JADE2 JADE3 JAG2 JAKMIP1 JDP2 JMJD6 JMY JOSD1 JPH3 JPT2 JTB KANK1 KANSL2 KANSL3 KAT7 KAT8 KATNAL1 KCMF1 KCNK12 KCNK2 KCTD15 KCTD20 KDELR2 KDELR3 KDM2A KDM3B KDM4A KDM4D KDM5B KDSR KHNYN KIAA0319L KIAA1328 KIAA1958 KIDINS220 KIZ KLF11 KLF15 KLF4 KLHDC1 KLHDC10 KLHL21 KLHL33 KLRG2 KMT5B KNDC1 KPNB1 KRI1 KRTCAP2 KSR1 KYAT1 KYAT3 L2HGDH LAMA1 LAP3 LARP1B LAS1L LATS2 LCK LCLAT1 LEMD2 LEO1 LEPROTL1 LETM2 LGALS8 LHFPL2 LIAS LIN37 LIN52 LINS1 LIPA LIPT2 LITAF LLPH LMAN1 LMAN2 LMAN2L LMBR1L LMF1 LMF2 LMO4 LONP1 LOXL4 LPAR2 LPIN3 LRP3 LRRC20 LRRC28 LRRC51 LRRC59 LRRC61 LRRC8D LRRFIP2 LRRN4CL LRSAM1 LRTOMT LSG1 LSM10 LSM14A LTA4H LTAP1 LUC7L LY75 LY75-CD302 LYAR LYPLAL1 LYRM4 LYSMD4 LZTS1 MADD MAEA MAF1 MAFG MAFK MAGT1 MAIP1 MAK16 MAN1B1 MANF MAOA MAP10 MAP1LC3B MAP1LC3B2 MAP2K3 MAP2K5 MAP3K21 MAP3K3 MAP3K6 MAP6D1 MAP7D2 MAPDA MAPKAP1 MARK3 MAX MB21D2 MBD1 MBD2 MCC MCF2 MCFD2 MCM7 MCPH1 MDC1 MDFIC MDM2 MECR MED20 MED22 MED26 MED30 MED6 MED8 MED9 MEF2B MEPCE MESD METTL1 METTL13 METTL16 METTL17 METTL2A METTL2B METTL3 METTL6 METTL9 MFAP3 MFSD1 MFSD11 MGAT2 MIA2 MIB2 MICAL1 MID1 MIEF1 MIEF2 MIIP MINDY1 MIS12 MISO1 MKNK1 MKRN1 MKRN2 MKRN2OS MKS1 MLEC MLH1 MMADHC MMP11 MMP19 MMP28 MNAT1 MNDA MNT MOB1A MOB2 MOB3C MOG MOGS MON1B MON2 MORC4 MORF4L2 MOSPD1 MOXD1 MPHOSPH6 MPP1 MRM1 MRNIP MROH1 MROH2A MRPL2 MRPL24 MRPL32 MRPL39 MRPL4 MRPL44 MRPL45 MRPL52 MRPS17 MRPS18B MRPS28 MRPS30 MRPS31 MRPS9 MSANTD3 MSH2 MSH6 MSL1 MSL3 MTA1 MTA2 MTBP MTERF3 MTF1 MTFR1 MTFR1L MTG2 MTHFD1L MTHFD2 MTHFR MTM1 MTMR14 MTMR3 MTMR4 MTPAP MTRF1L MTRR MTTP MTUS1 MVB12A MVB12B MVP MXI1 MYBBP1A MYC MYD88 MYDGF MYO1C MYO3B MYOF MYRIP MYT1 N4BP1 N4BP2 N4BP2L1 NADSYN1 NAGA NAGLU NANS NARF NAT8 NAT9 NBAS NBR1 NCBP1 NCOA5 NDE1 NDEL1 NDOR1 NDRG1 NDUFAF6 NECAP2 NECTIN2 NECTIN4 NEIL2 NEK4 NELFE NFE2L1 NFIL3 NFKB1 NFKB2 NFKBIB NFU1 NFX1 NFXL1 NGDN NHLRC2 NHLRC3 NIF3L1 NIPAL3 NKD1 NKIRAS2 NKTR NKX3-1 NLE1 NLRP6 NME6 NOAZFP NOB1 NOC2L NOC3L NOG NOL12 NOMO1 NOMO2 NOMO3 NOP14 NOP2 NOP53 NPC1 NPM3 NR1D1 NR2C1 NRBP1 NRDE2 NRF1 NRG1 NRIP2 NSD3 NSUN2 NSUN3 NSUN4 NSUN5 NUB1 NUCB1 NUCB2 NUDCD1 NUDT16 NUFIP1 NUMA1 NUMBL NUP188 NUP205 NUP54 NUP62 NUP88 NUP93 NUP98 NUPR1 OAT OCLN ODC1 ODF2 OGFOD2 OGG1 ORAI3 ORC2 ORC5 ORMDL2 ORMDL3 OS9 OSBP OSBPL2 OSBPL6 OSBPL7 OSER1 OSGEPL1 OSGIN1 OSTC OSTF1 OSTN OTUB2 OTUD1 OVCA2 OVGP1 OXNAD1 OXSM P2RY2 P3H1 P3H3 P3H4 P4HA1 P4HA2 P4HB PABPC1 PABPC3 PABPC4 PACSIN2 PAFAH2 PAIP2B PAK4 PALM3 PANX1 PAOX PAPSS1 PAQR3 PARD3 PARL PARN PARP4 PARVG PBDC1 PCBP3 PCDHGA8 PCGF1 PCGF2 PCK2 PCNT PCOLCE2 PDCL PDE3B PDE5A PDIA3 PDIA4 PDIA5 PDIA6 PDLIM1 PDRG1 PDXDC1 PDZD7 PECR PELI2 PES1 PEX11G PEX2 PFKFB3 PGBDF PGM3 PGRMC2 PHC1 PHF1 PHF10 PHF12 PHF20 PHF21A PHF7 PHGDH PHKG2 PHOSPHO2 PI4K2A PI4KB PIEZO1 PIEZO2 PIGA PIGO PIGV PIK3CB PIK3CD PIK3IP1 PIM1 PIP5K1A PISD PITHD1 PITPNB PITRM1 PIWIL2 PKD2 PKD2L2 PKMYT1 PLA2G12A PLA2G2E PLA2G4A PLAUR PLCD3 PLCXD1 PLCXD2 PLEK PLEKHA3 PLEKHA5 PLEKHF1 PLEKHG4 PLEKHH3 PLEKHM3 PLK2 PLOD3 PLPBP PLPP5 PLPPR3 PLRG1 PLSCR1 PLSCR2 PLXNA3 PM20D2 PMAIP1 PMM2 PNPLA2 PNRC1 POC5 POFUT4 POGK POLB POLD2 POLD3 POLE4 POLG2 POLH POLI POLK POLR2H POLR2I POLR3B POLR3C POLR3E POMT1 POP5 POR POT1 PPAN PPAN-P2RY11 PPAT PPCS PPFIA1 PPFIBP2 PPIB PPIC PPIE PPIL1 PPIL3 PPIP5K1 PPM1A PPM1F PPOX PPP1R12C PPP1R15A PPP1R15B PPP1R16B PPP1R26 PPP1R8 PPP3CC PPP4R1 PPTC7 PRDM4 PRDX3 PREB PREP PRICKLE1 PRKAB1 PRKAB2 PRKCD PRKCSH PRKD2 PRKRIP1 PRMT2IP PRMT3 PROCR PROSER3 PRPF3 PRPSAP2 PRR14 PRRC1 PRRT4 PRSS12 PRSS16 PSAT1 PSEN1 PSMF1 PSMG1 PSMG2 PSMG3 PSMG4 PSPH PTBP1 PTCD1 PTGS2 PTMA PTP4A2 PTPDC1 PTPN21 PTPRM PTPRU PTRH2 PTTG1IP PTX3 PUM3 PVR PWP1 PXN PYCR1 PYHIN1 QPCTL QRICH1 QSOX1 QTGAL QTRT1 R3HCC1 RAB11FIP1 RAB11FIP5 RAB21 RAB22A RAB23 RAB28 RAB32 RAB33B RAB39B RAB40C RAB43 RABGGTB RABIF RABL6 RACK1 RAD23B RAD51C RAD51D RAD52 RAD9B RAE1 RAF1 RAI1 RALBP1 RANBP17 RAPGEF2 RARG RASGEF1B RASL12 RASSF1 RASSF8 RBAK RBBP5 RBFOX2 RBM11 RBM15B RBM17 RBM18 RBM19 RBM48 RBSN RCBTB1 RCC1 RCC2 RCE1 RCHY1 RCL1 RCN1 RDH13 RECQL4 RECQL5 REEP4 REEP6 RELA REPIN1 REPS1 RER1 REST RET RETSAT REXO5 RFC3 RFESD RFK RFT1 RFWD3 RFXAP RGS3 RHBDD1 RHBDD3 RHEBL1 RHOT1 RHPN2 RILPL1 RIMBP3 RIMBP3B RIMBP3C RIMS3 RINT1 RIOK1 RIOK3 RIOX2 RIPK1 RIT1 RMND5A RNASET2 RND1 RNF103 RNF114 RNF13 RNF146 RNF166 RNF168 RNF185 RNF20 RNF214 RNF25 RNF31 RNF4 RNFT1 RNLS RP9 RPA2 RPA3 RPAIN RPAP1 RPL10 RPL12 RPL22 RPL23 RPL28 RPL30 RPL32 RPL34 RPL35 RPL36A RPL36AL RPL37 RPL4 RPL5 RPL7 RPL7L1 RPLP0 RPN1 RPN2 RPP38 RPP40 RPS13 RPS15A RPS19BP1 RPS24 RPS25 RPS26 RPS27L RPS3A RPS5 RPS6 RPS6KC1 RPS8 RRAGC RRAS2 RRBP1 RRP15 RRP1B RRS1 RSPH3 RTEL1 RTRAF RUBCN RUFY1 RUVBL2 RWDD2A RWDD4 RXRB S100A11 SAAL1 SAC3D1 SAMD11 SAMD8 SAP130 SAP30 SAR1A SARAF SARDH SASH1 SAV1 SCARF2 SCFD1 SCFD2 SCLY SCMH1 SCNM1 SCO1 SCPEP1 SCRIB SCYL3 SDAD1 SDF2L1 SEC11A SEC11C SEC16A SEC22B SEC23A SEC23B SEC23IP SEC24C SEC24D SEC31A SEC61A1 SEC61B SEC61G SECISBP2 SEL1L SELENOF SELENOK SELENOS SENP1 SENP2 SENP5 SEPSECS SERINC3 SERP1 SERPINB6 SERPINF1 SERPINH1 SERTAD2 SESN2 SET SETD4 SETMAR SETSIP SF3A3 SFI1 SFMBT2 SFN SFT2D1 SFT2D2 SFXN4 SGMS1 SGPL1 SGPP1 SH2B2 SH3PXD2A SH3TC2 SHB SHC1 SHMT2 SHPK SIAH1 SIAH2 SIKE1 SIMC1 SIN3A SIRAL2 SIRT4 SIRT6 SIVA1 SIX5 SLBP SLC10A3 SLC11A2 SLC12A4 SLC12A7 SLC16A14 SLC16A6 SLC17A5 SLC19A1 SLC19A2 SLC1A4 SLC1A5 SLC1A7 SLC20A1 SLC22A23 SLC22A5 SLC25A19 SLC25A26 SLC25A27 SLC25A28 SLC25A30 SLC25A33 SLC25A38 SLC25A39 SLC25A47 SLC25A51 SLC25A52 SLC26A11 SLC27A2 SLC29A3 SLC2A1 SLC2A6 SLC30A5 SLC30A7 SLC31A1 SLC33A1 SLC35B1 SLC35E4 SLC35F2 SLC35F5 SLC35F6 SLC35H1 SLC38A1 SLC38A10 SLC38A2 SLC38A7 SLC38A9 SLC39A11 SLC39A14 SLC39A7 SLC39A9 SLC3A2 SLC41A3 SLC43A1 SLC43A3 SLC45A3 SLC4A11 SLC50A1 SLC60A2 SLC67A2 SLC6A9 SLC75A1 SLC7A1 SLC7A11 SLC7A3 SLC7A5 SLC9A8 SLC9A9 SLU7 SLX1A SLX1B SMAD1 SMAD4 SMAD5 SMAD9 SMARCE1 SMCR8 SMG5 SMG6 SMG8 SMIM14 SMIM3 SMN1 SMN2 SMNDC1 SMU1 SMURF1 SMYD5 SNAPC4 SND1 SNIP1 SNRNP35 SNRNP70 SNTB2 SNW1 SNX1 SNX19 SNX20 SNX24 SNX33 SNX5 SOAT1 SOAT2 SOX4 SOX7 SP8 SPAG6 SPATA2 SPATA7 SPATS2 SPCS1 SPCS2 SPCS3 SPECC1L SPG21 SPHK1 SPHK2 SPIRE1 SPIRE2 SPRTN SPRY3 SPSB2 SPTLC1 SPTSSA SPTY2D1 SQSTM1 SRD5A3 SRFBP1 SRM SRP19 SRP68 SRP72 SRP9 SRPRB SRSF11 SRSF12 SRSF3 SRSF6 SRXN1 SS18L2 SSBP3 SSH3 SSR1 SSR2 SSR3 SSR4 SSRP1 SSTR2 ST3GAL3 ST7 ST7L STAM STAMBPL1 STAR STARD3NL STARD5 STBD1 STC2 STEAP1 STEAP1B STK40 STOML1 STOX2 STPG1 STT3A STT3B STX11 STX16 STX17 STX18 STX5 STX8 SUCO SUGP1 SUN2 SUPT5H SURF1 SURF4 SURF6 SWAP70 SYDE1 SYF2 SYVN1 TAB2 TACR2 TADA2B TAF12 TAF15 TAF1B TAF3 TAF4B TAF5L TAL1 TANGO6 TANK TAP1 TAPT1 TASP1 TATDN1 TATDN2 TBC1D15 TBC1D17 TBC1D20 TBC1D22A TBC1D23 TBC1D31 TBC1D5 TBCB TBCCD1 TBL1X TBL1Y TBL2 TBX15 TCEA1 TCEANC2 TCFL5 TCHH TCHP TCIRG1 TCOF1 TEDC2 TEFM TENM4 TEP1 TERF2IP TES TEX10 TEX2 TEX261 TEX264 TFAM TFB1M TFB2M TFCP2 TFE3 TFG TGFBRAP1 TGIF1 TGM4 TGOLN2 THAP11 THAP3 THEM4 THG1L THUMPD2 THUMPD3 THYN1 TICAM1 TIGD2 TIMM21 TIMM23 TIMM23B TIMM29 TIMM8A TK2 TLCD2 TLE1 TLE3 TLK2 TLNRD1 TLR2 TM9SF1 TM9SF2 TMA16 TMBIM1 TMCC1 TMCO1 TMCO4 TMCO6 TMED10 TMED2 TMED3 TMED9 TMEM11 TMEM120A TMEM120B TMEM126A TMEM129 TMEM132E TMEM138 TMEM154 TMEM167B TMEM169 TMEM185B TMEM192 TMEM200C TMEM209 TMEM214 TMEM216 TMEM230 TMEM243 TMEM248 TMEM258 TMEM260 TMEM266 TMEM268 TMEM39A TMEM41B TMEM43 TMEM50B TMEM60 TMEM62 TMEM63C TMEM69 TMEM74 TMEM81 TMEM87A TMTC2 TNC TNFAIP1 TNFAIP2 TNFRSF10A TNFRSF10B TNFRSF10C TNFRSF10D TNFRSF12A TNFRSF19 TNFRSF1B TNFSF18 TNPO2 TNPO3 TOMT TONSL TOP3A TOP3B TOR1AIP2 TOR3A TOX4 TP53 TPD52L2 TPRA1 TPRKB TPRN TPST1 TPT1 TRABD TRAF2 TRAF3IP3 TRAFD1 TRAM1 TRAPPC6A TRIB3 TRIM17 TRIM24 TRIM26 TRIM27 TRIM35 TRIM41 TRIM45 TRIM46 TRIM56 TRIM65 TRIM66 TRIM7 TRIM8 TRIOBP TRIT1 TRMT1 TRMT10B TRMT112 TRMT1L TRNAU1AP TRPC3 TRUB2 TSC1 TSC22D2 TSEN15 TSFM TSHZ1 TSKU TSNAXIP1 TSPYL2 TSPYL5 TSR3 TSTD2 TTC13 TTC17 TTC27 TTC9 TTC9C TTI1 TTI2 TTLL11 TTLL3 TUBG2 TUBGCP2 TUNAR TUT1 TVP23B TVP23C TVP23C-CDRT4 TWIST1 TWNK TXLNA TXNDC11 TXNDC12 TXNDC5 TXNIP TXNL1 TXNRD1 TXNRD3 TYK2 TYW1 TYW1B UAP1 UBA5 UBALD2 UBAP1 UBE2G2 UBE2J1 UBE4B UBFD1 UBN1 UBOX5 UBP1 UBQLN1 UBR2 UBR7 UBTF UBXN4 UFD1 UFM1 UFSP2 UGGT1 UHRF2 ULK3 UNC119 UNC13B UNC45A UNC50 UNC5B UNG UNKL URB2 URI1 USO1 USP22 USP3 USP30 USP36 USP8 UTP11 UTP14A UTP14C UTP20 UTP4 UVRAG VASP VDAC3 VEGFA VHL VHLL VIPR2 VMA22 VMP1 VOPP1 VPS37C VPS39 VPS72 VPS9D1 VSIG10L WARS2 WASHC5 WDFY1 WDFY2 WDHD1 WDR12 WDR24 WDR3 WDR31 WDR33 WDR36 WDR4 WDR45 WDR45B WDR46 WDR48 WDR53 WDR55 WDR75 WDR81 WFS1 WHAMM WIPI1 WIPI2 WNK4 WNT1 WNT10B WNT11 WRAP53 WWTR1 XBP1 XPA XPC XPNPEP3 XPO5 XPO7 XPOT XRCC1 XRCC6 XYLB YARS2 YBX3 YIPF4 YIPF5 YPEL3 YPEL4 YPEL5 YRDC YTHDF1 YY1 ZBED3 ZBTB10 ZBTB14 ZBTB2 ZBTB21 ZBTB24 ZBTB25 ZBTB48 ZBTB5 ZBTB7B ZBTB8A ZC3H10 ZC3H18 ZC3H4 ZC3H7A ZC3H8 ZC3HAV1 ZCCHC10 ZCCHC12 ZCCHC18 ZCCHC3 ZCCHC7 ZCCHC8 ZCCHC9 ZCWPW1 ZDHHC18 ZDHHC22 ZDHHC24 ZDHHC5 ZDHHC6 ZFAND2B ZFAND6 ZFP28 ZFP30 ZFP57 ZFP91 ZFPL1 ZFYVE1 ZFYVE19 ZFYVE27 ZFYVE9 ZKSCAN3 ZKSCAN4 ZKSCAN7 ZMPSTE24 ZMYND10 ZMYND11 ZMYND19 ZNF112 ZNF12 ZNF175 ZNF180 ZNF185 ZNF202 ZNF205 ZNF212 ZNF213 ZNF226 ZNF234 ZNF235 ZNF25 ZNF250 ZNF254 ZNF274 ZNF28 ZNF282 ZNF296 ZNF3 ZNF319 ZNF32 ZNF324 ZNF324B ZNF346 ZNF35 ZNF358 ZNF383 ZNF394 ZNF408 ZNF410 ZNF429 ZNF432 ZNF446 ZNF45 ZNF471 ZNF48 ZNF493 ZNF496 ZNF507 ZNF511 ZNF512 ZNF516 ZNF518B ZNF532 ZNF557 ZNF558 ZNF560 ZNF566 ZNF585A ZNF585B ZNF595 ZNF598 ZNF611 ZNF615 ZNF623 ZNF629 ZNF639 ZNF646 ZNF652 ZNF664 ZNF676 ZNF707 ZNF726 ZNF728 ZNF732 ZNF740 ZNF746 ZNF768 ZNF775 ZNF777 ZNF786 ZNF790 ZNF821 ZNF830 ZNF852 ZNF865 ZNF879 ZNF91 ZNF93 ZPR1 ZRANB1 ZSCAN12 ZSCAN18 ZSCAN21 ZSCAN22 ZSCAN25 ZSCAN26 ZSCAN29 ZSWIM9 ZXDC ZYX
